Gene lists read by software from the paper's tables and supplementary files (Rummagene). Names were converted to human gene symbols, whatever the organism studied; row order is not kept.

Genes (5): GUSB IDUA IDS ARSB GALNS
Column: ijms-21-02975.nxml--Gene_Symbol
Caption: defects in glycosaminoglycans (GAGs) degradation, with an overall incidence of 1:20,000 live births [1] (**Table 1**)  Classification of mucopolysaccharidoses (MPSs) with types, syndromes’ names, phenotype Mendelian Inheritance in Man (MIM) number (#), deficient enzymes with their Enzyme Commission (E.C.) classification, gene symbol, affected glycosaminoglycans (GAGs) (DS = dermatan sulfate, HS = heparan sulfate, KS = keratan sulfate, CS = chondroitin sulfate) inheritance (AR= autosomal recessive; XL = X-linked), names of recombinant enzymes and their commercial name. Data obtained from Online Mendelian Inheritance in Man® (OMIM®) https://www.ncbi.nlm.nih.gov/omim. Accessed on 7 April 2020IDUAIDSGALNSARSBGUSB

Paper: PMC7215308
